Paper: PMC2860782
Source: Rummagene, which extracts columns of genes from supplementary tables. Genes are given as human symbols even where the study used another organism, and not in the table's order.

Column: v1.xml-Table_1-Nearby_genes_s
Genes (10): BDNF, FTO, GNPDA2, INSIG2, KCTD15, MC4R, MTCH2, NEGR1, SH2B1, TMEM18
